Paper: PMC10867990
Gene lists read by software from the paper's tables and supplementary files (Rummagene). Names were converted to human gene symbols, whatever the organism studied; row order is not kept.

Column: 12935_2024_3236_MOESM3_ESM.xlsx-Supplementary_table_3-Unnamed_3
Genes (2266): A4GALT, AASS, ABAT, ABCA1, ABCA12, ABCA2, ABCA3, ABCB1, ABCB4, ABCC2, ABCC3, ABCC8, ABCE1, ABCG1, ABCG2, ABHD12, ABHD14B, ABHD4, ABHD5, ABLIM1, ABLIM2, ABLIM3, ABTB1, ACAA2, ACACA, ACAD10, ACAD11, ACADS, ACADVL, ACAP1, ACAP3, ACAT2, ACER2, ACHE, ACOT7, ACSL1, ACSL5, ACTR1B, ACVRL1, ADA, ADAM11, ADAM19, ADAMTS14, ADAMTS19, ADAMTS2, ADAMTSL4, ADD3, ADGRB1, ADGRB2, ADGRF1, ADGRF4, ADGRG2, ADGRG6, ADI1, ADM, ADORA2A, ADSS1, AFAP1L1, AGER, AGPAT2, AGPAT3, AGPAT4, AHNAK2, AHRR, AIP, AK1, AKAP17A, AKAP19, AKR1B10, AKR1C3, AKT3, ALAS1, ALDH1A3, ALDH1L1, ALDH3B1, ALDH8A1, ALDOA, ALDOC, ALG11, ALOX5AP, ALOXE3, ALPG, ALPP, AMDHD1, AMOT, AMY2B, ANG, ANGPTL4, ANKEF1, ANKRD17, ANKRD22, ANKRD33B, ANKRD37, ANKRD9, ANKS1A, ANO4, ANO8, ANO9, ANTXR2, ANXA1, ANXA10, ANXA6, ANXA8, ANXA8L1, AOC2, AP1M2, APAF1, APBB1, APBB2, APCDD1, APEH, APLP1, APOBEC3B, APOBEC3D, APOBEC3H, APOC2, APOD, APOL2, APOL3, AQP3, ARAP2, AREG, ARG2, ARHGAP11B, ARHGAP44, ARHGEF10, ARHGEF28, ARHGEF38, ARHGEF4, ARID5B, ARK2C, ARL13B, ARL14EPL, ARL2, ARL4C, ARPC1B, ARPC4-TTLL3, ARRDC3, ARRDC4, ASAP3, ASB4, ASCC3, ASF1B, ASIC3, ASNS, ASPM, ASPRV1, ASRGL1, ASTN2, ATF3, ATOSB, ATP1A3, ATP2A1, ATP2A3, ATP5MC1, ATP8B3, ATR, ATXN1, ATXN10, AVPI1, AXIN2, AZIN2, B2M, B3GNT4, B4GALNT3, BAIAP2, BAIAP3, BAMBI, BARD1, BATF2, BAZ2B, BBX, BCKDHA, BCKDK, BCL10, BEAN1, BEST1, BFSP1, BHLHE40, BHLHE41, BIN1, BIRC3, BLM, BLNK, BLOC1S2, BLVRA, BLVRB, BMP4, BMP6, BMP8B, BNIP3, BNIP3L, BORCS7, BPHL, BRCA2, BRIP1, BRSK2, BSPRY, BTC, BTG2, BTNL9, C11orf68, C14orf132, C19orf33, C19orf38, C19orf81, C1QL1, C1QL4, C1RL, C2CD4C, C2orf66, C2orf72, C2orf78, C3orf18, C3orf52, C5, C5orf34, C5orf63, C8orf58, CA12, CA2, CA8, CAB39L, CABP1, CACNA1A, CACNA2D2, CACNB3, CACNB4, CADM1, CALB2, CALHM3, CAMK2N2, CAPN5, CARD11, CARHSP1, CASP8, CASP8AP2, CAT, CATSPER3, CAV1, CAVIN1, CAVIN2, CAVIN3, CAVIN4, CBFA2T3, CBR3, CBX2, CBX4, CCAR1, CCBE1, CCDC13, CCDC15, CCDC186, CCDC24, CCDC51, CCDC78, CCDC85B, CCDC86, CCDC88B, CCDC92, CCHCR1, CCK, CCL20, CCL22, CCL26, CCL28, CCL5, CCM2, CCND1, CCND2, CCND3, CCNE1, CCNE2, CCNG2, CCNP, CCR3, CCR7, CD109, CD164L2, CD22, CD24, CD274, CD46, CD47, CD55, CD59, CD68, CD72, CD74, CD79B, CD82, CD83, CD8B, CD8B2, CD9, CDA, CDC20, CDC25A, CDC25B, CDC45, CDC6, CDCA5, CDH22, CDHR2, CDK1, CDK19, CDK2, CDK3, CDKN1A, CDKN1C, CDKN2B, CDKN2C, CDKN2D, CDO1, CDR2L, CEACAM1, CEACAM19, CEACAM21, CEL, CEMIP, CEMIP2, CENPF, CENPL, CENPN, CENPP, CENPQ, CENPU, CENPX, CEP295NL, CEP55, CEP76, CERCAM, CERS4, CERS6, CES2, CFAP100, CFAP70, CFB, CGB2, CGREF1, CGRRF1, CHAC1, CHAF1B, CHCHD6, CHD5, CHEK2, CHGB, CHLSN, CHPT1, CHRD, CHRM4, CHST15, CHST4, CIB1, CILP2, CIMAP3, CIP2A, CKMT1A, CKMT1B, CKMT2, CLDN1, CLDND1, CLGN, CLIC3, CLIC5, CLIP2, CLK3, CLMB, CLOCK, CLP1, CLRN3, CLSPN, CLSTN2, CLTB, CLTCL1, CLU, CLYBL, CMC2, CMTM3, CMTM4, CNIH2, CNN1, CNTN1, CNTNAP1, CNTNAP3, CNTNAP3B, COBLL1, COCH, COIL, COL11A2, COL13A1, COL17A1, COL18A1, COL4A1, COL6A1, COL6A2, COLGALT1, COPG1, COPG2, COPS3, CORO1A, CORO6, COX20, COX6B2, CPE, CPEB2, CPLX1, CPLX2, CPNE2, CPOX, CPT1A, CPT1B, CPT1C, CRAT, CREB5, CRELD1, CRELD2, CREM, CRIP1, CRIP2, CRISPLD2, CRLF1, CRTAP, CRY1, CRY2, CRYL1, CRYM, CSF2, CSNK2A3, CSPG4, CSPG5, CSRNP1, CSRP2, CST1, CST2, CST6, CSTF3, CTH, CTIF, CTPS1, CTR9, CTSA, CTSH, CTSV, CUEDC1, CUL7, CXCL1, CXCL10, CXCL11, CXCL14, CXCL2, CXCL3, CXCL8, CXCR4, CYB5B, CYB5R2, CYP1A1, CYP1B1, CYP24A1, CYP26B1, CYP27A1, CYP2E1, CYP2U1, CYP4F12, CYP4F22, CYRIA, CYS1, CYSRT1, CYTH4, DACH1, DAPK1, DAPK3, DAPP1, DBH, DBP, DCAF4L1, DCBLD2, DCK, DCLK1, DCLRE1B, DCTN2, DDAH2, DDB2, DDIAS, DDIT3, DDIT4, DDX11, DDX20, DDX3Y, DDX5, DDX55, DDX60L, DEFA5, DEGS1, DENND2C, DENND3, DEPDC1B, DERA, DES, DGAT2, DGCR6, DGLUCY, DHFR, DHRS1, DHRS2, DHRS3, DHTKD1, DHX32, DHX58, DHX9, DIMT1, DIRAS1, DKK1, DKK3, DKK4, DLGAP4, DLX4, DMRT1, DNA2, DNAAF4, DNAI3, DNAJB5, DNAJC15, DNAJC4, DNAL4, DNASE1L1, DNER, DNM1, DNMBP, DNMT3B, DNPH1, DOC2A, DOC2B, DOCK11, DOCK9, DOK4, DONSON, DPEP1, DPYSL2, DPYSL3, DPYSL5, DRAM1, DRAP1, DRAXIN, DRC10, DSC2, DSC3, DSCC1, DSG2, DSN1, DTL, DUOX2, DUSP1, DUSP12, DUSP14, DUSP22, DUSP4, DUSP5, DYNC2I1, DYNLL1, DYSF, E2F2, E2F7, E2F8, EBF4, EBI3, EBNA1BP2, ECEL1, ECH1, ECM1, ECSIT, EDN2, EDN3, EEF1A1, EEF1AKMT4, EEFSEC, EFCAB10, EFEMP2, EFHD1, EFHD2, EFNA2, EFNA3, EFNB1, EFNB2, EFR3B, EGFL7, EGLN3, EGR3, EHBP1L1, EHD2, EHF, EID3, EIF1AY, EIF1B, EIF2AK2, EIF3C, EIF3K, EIF3L, EIF4B, EIF4E3, EIF4EBP1, EIF4EBP2, EIF4G2, EIF4G3, EIF5, ELAC1, ELAPOR1, ELF1, ELF5, ELL2, ELMO3, EMC7, EME1, EML2, EMP3, ENC1, ENDOG, ENDOV, ENO2, ENOSF1, ENPEP, ENTPD2, ENTREP1, ENTREP2, EOMES, EPAS1, EPC2, EPHB2, EPHB3, EPHB6, EPN3, ERAP1, ERAP2, EREG, ERMP1, ERV3-1, ERV3-1-ZNF117, ERVMER34-1, ESAM, ESCO2, ESPL1, ESPN, ETF1, ETNK2, ETS1, ETS2, ETV3, ETV7, EVI5L, EVL, EXD3, EXO1, EXOSC1, EXOSC2, EXOSC7, EZH2, F10, F8, FA2H, FABP6, FAHD2A, FAHD2B, FAIM, FAM110C, FAM111A, FAM111B, FAM131C, FAM167A, FAM171A2, FAM178B, FAM20C, FAM219A, FAM234A, FAM25A, FAM25C, FAM78A, FANCA, FANCD2, FANCG, FARP1, FAS, FAT1, FBP1, FBXO10, FBXW7, FBXW8, FEN1, FERRY3, FGD5, FGF1, FGF11, FGF18, FGF2, FGFBP1, FGFR3, FGFR4, FHDC1, FHL1, FIBCD1, FKBP1B, FKBP9, FLII, FLRT1, FN1, FN3K, FNDC10, FNDC11, FOLR1, FOS, FOSB, FOXD1, FOXF1, FOXL1, FOXM1, FOXN3, FRAS1, FRK, FRS2, FRZB, FSD1, FSTL3, FSTL4, FUBP1, FUT3, FXYD6, FYN, FZD4, FZD6, GAA, GABBR1, GABRA3, GABRD, GABRQ, GABRR2, GAD1, GADD45A, GADD45B, GADD45G, GALK1, GALNT14, GALNT5, GALNT7, GALNT9, GALR2, GALT, GAS2L1, GAS6, GAS7, GAST, GATA6, GBP2, GCDH, GCH1, GDA, GEM, GFOD1, GFPT2, GGH, GINS1, GINS2, GINS4, GIPC1, GIPR, GJB1, GJB2, GJB5, GLB1, GLDN, GLI2, GLI4, GLIS3, GLRX, GLRX2, GMNN, GMPPA, GMPR, GNA15, GNAI1, GNAL, GNAZ, GNG13, GNG7, GNRH1, GOLGA7B, GOLGA8N, GOLIM4, GOLPH3L, GP1BB, GPAT3, GPATCH11, GPATCH4, GPD1L, GPD2, GPI, GPR137C, GPR153, GPR155, GPR160, GPR17, GPR3, GPR75-ASB3, GPR87, GPRC5B, GPRC5D, GPRIN1, GPX2, GPX8, GRAMD2B, GRB10, GREB1L, GRHL1, GRHL2, GRHL3, GRID2IP, GRIN1, GRIP2, GRK5, GSDMB, GSN, GSTM4, GSTZ1, GTF2IRD2B, GTF3C6, GTPBP10, GXYLT1, GXYLT2, H1-0, H1-2, H2AC18, H2AC19, H2BC5, H4C8, H6PD, HABP4, HAGHL, HAPLN3, HAS2, HAT1, HAUS4, HAUS8, HBA1, HBA2, HBE1, HBEGF, HCFC1R1, HCN2, HDAC4, HDAC9, HEATR1, HECA, HECTD3, HEG1, HELLS, HERC3, HERC5, HERPUD1, HES1, HES4, HES5, HEXD, HEXIM2, HGSNAT, HIBCH, HILPDA, HK2, HKDC1, HLA-A, HLA-B, HLA-DRA, HLA-DRB1, HLA-E, HLA-F, HMG20B, HMGB2, HMGCL, HMOX1, HNRNPA1, HOXA13, HOXB8, HPCAL1, HPCAL4, HPSE, HR, HRH1, HS1BP3, HS6ST2, HSD17B8, HSPA12A, HSPA14, HSPA1A, HSPA1B, HSPA4L, HSPA5, HSPA6, HSPB8, HTR1D, HTR7, HTRA1, HUNK, HUS1B, HYAL1, ICAM1, ICAM5, ID3, IDH2, IDI2, IFI27L1, IFI30, IFI44, IFI6, IFIH1, IFIT1, IFIT2, IFIT3, IFIT5, IFNE, IFNL1, IFNL2, IFNL3, IFRD1, IFT140, IGF2, IGFBP2, IGFBP3, IGFBP6, IGFBP7, IGFBPL1, IGFL1, IGFL2, IGSF1, IKBIP, IL10, IL10RA, IL15, IL17RB, IL17RC, IL18, IL1A, IL1RAP, IL20RB, IL2RB, IL2RG, IL31RA, IL32, IMPA2, IMPDH2, INF2, ING3, INHBB, INKA1, INSIG1, IPO13, IPO4, IQGAP2, IRAG1, IRAK2, IRF1, IRF7, IRS1, IRS2, IRX3, ISCU, ISG15, ISG20, ISLR, ISM1, ITGA1, ITGA5, ITGA7, ITGAX, ITGB4, ITGB5, ITM2C, ITPKA, ITPR3, ITPRIP, IZUMO4, JADE2, JAZF1, JDP2, JMJD1C, JMJD6, JPH2, JPT1, JUN, KALRN, KANK4, KANSL1, KAT2B, KATNAL1, KATNIP, KAZALD1, KCNA6, KCNAB1, KCNAB2, KCND1, KCNG1, KCNH3, KCNIP3, KCNJ10, KCNJ5, KCNQ1, KCNQ2, KCNS3, KCTD15, KDELR3, KDM1B, KDM3A, KDM4B, KDM5D, KHDC1L, KHDRBS3, KIAA1586, KIF12, KIF18B, KIF26A, KIF3C, KIF5C, KIFC2, KISS1, KL, KLF10, KLF11, KLF12, KLF2, KLF4, KLF6, KLF7, KLHL18, KLHL29, KLHL5, KLK10, KLK5, KLK6, KLK7, KLRC2, KLRC3, KLRC4, KLRC4-KLRK1, KLRK1, KRCC1, KRR1, KRT13, KRT14, KRT15, KRT16, KRT17, KRT23, KRT38, KRT5, KRT6A, KRT6B, KRT7, KRT81, KRT86, KRT9, KRTAP2-4, KRTAP3-2, KSR2, KYAT1, L1CAM, LAMA3, LAMA5, LAMB2, LAMB3, LAMC2, LAMP3, LAP3, LAPTM5, LARGE1, LAT2, LCE1C, LCE1F, LCN10, LCN2, LDAH, LDHA, LDHD, LDLR, LEMD1, LFNG, LGALS1, LGALS9, LGI3, LHPP, LHX2, LIAS, LIMA1, LIMD2, LIMS1, LIMS2, LIN52, LINGO1, LIPH, LLGL2, LMCD1, LMF1, LMO2, LONRF2, LOXL2, LPCAT1, LPCAT4, LPIN2, LRBA, LRG1, LRIG1, LRP1, LRP2, LRP2BP, LRP5, LRP8, LRPPRC, LRRC20, LRRC3, LRRC37A3, LRRC69, LRRC75B, LRRFIP2, LRRK1, LSG1, LSMEM1, LTA, LTB, LTBP1, LTK, LVRN, LY6K, LYPD3, LYPD5, LYPD6, LYPD6B, LYRM9, LZTS1, MAB21L3, MACC1, MACF1, MACROD1, MAD1L1, MAD2L2, MAFA, MAFB, MAGEB1, MAGEF1, MAGOH, MAK16, MALL, MAN1A2, MAN1B1, MANF, MAOB, MAP1B, MAP3K8, MAP4K2, MAPK11, MAPK12, MAPK15, MAPK3, MAPK8IP1, MAPK8IP2, MAPT, MARVELD2, MASTL, MATN2, MBLAC2, MBNL1, MBNL2, MBOAT2, MC1R, MC5R, MCC, MCCC1, MCCC2, MCF2, MCF2L, MCM10, MCM5, MCM8, MCOLN3, MCTP1, MCUB, MDM2, MEGF6, MEIS3, MELK, MELTF, MESP1, METTL27, METTL9, MFGE8, MFSD2A, MGAM, MGAM2, MGLL, MGST2, MICA, MICAL1, MICAL2, MICB, MID1, MIF4GD, MIOS, MIS12, MISP, MISP3, MITF, MKX, MLH3, MLLT3, MMD, MMEL1, MMP1, MMP11, MMP17, MMP28, MMP7, MMRN1, MMS22L, MN1, MNMIP1, MNX1, MOB3B, MON1A, MOSPD3, MPC1, MPC2, MPI, MPP7, MPZL2, MRAP2, MRC2, MROH7, MRPL13, MRPS34, MSH3, MSH4, MSI2, MST1R, MT1F, MT1X, MT2A, MTA1, MTBP, MTCL1, MTCL3, MTFR2, MTMR1, MTMR11, MTUS1, MUC12, MUC13, MUC20, MUCL1, MUSTN1, MVD, MXD1, MXD3, MXD4, MXI1, MXRA7, MYADM, MYBL1, MYBL2, MYCL, MYH14, MYH3, MYH7B, MYL2, MYL9, MYO15B, MYO5C, MYT1, N4BP2L1, NAA16, NAALADL2, NACC2, NAGA, NAPEPLD, NARF, NAV3, NAXE, NBDY, NBL1, NCAM1, NCAPH2, NCEH1, NCF2, NCOA5, NDC80, NDRG1, NDRG4, NDUFAF3, NDUFC2, NDUFS3, NDUFS7, NECAB3, NECTIN4, NEDD9, NEK6, NELL2, NEMP1, NES, NET1, NETO2, NEURL1, NEURL1B, NFAT5, NFKB2, NFKBIA, NFKBIZ, NFS1, NGEF, NGFR, NGLY1, NHERF2, NIBAN1, NIP7, NKD1, NKD2, NKX3-1, NKX6-1, NLGN2, NLK, NLRP1, NME1, NME3, NNAT, NOCT, NOG, NOL11, NOL4L, NOL6, NOM1, NOP2, NOP53, NOPCHAP1, NOTUM, NOVA2, NOXA1, NPEPL1, NPPC, NPR2, NPTXR, NR2F1, NR4A1, NRBP2, NREP, NRG1, NRG4, NRIP1, NRM, NRP1, NRP2, NRTN, NSD1, NT5E, NT5M, NTSR1, NUAK2, NUCB1, NUCB2, NUCKS1, NUFIP1, NUP35, NUP88, NUPR1, NUSAP1, NXPH3, NYAP1, OAF, OASL, OBSCN, OCEL1, OCLN, ODAD1, ODAD2, OLFM1, OLFML2A, OR51B4, ORAI1, ORC1, ORC4, ORC5, ORC6, OSBPL10, OSBPL6, OSBPL8, OTUD1, OTULINL, OXCT1, OXCT2, OXR1, P2RX4, P2RY2, P3H1, P4HA1, P4HA2, PACS1, PACSIN3, PADI3, PAG1, PALB2, PALM, PALM3, PAM, PANK1, PANX2, PAQR4, PAQR5, PAQR8, PARD6B, PARM1, PARP15, PARP2, PARVB, PAX6, PBDC1, PBX1, PBX4, PCBP3, PCDH19, PCK2, PCMT1, PCNA, PCNP, PCOLCE, PCSK6, PCSK9, PDCD2L, PDE2A, PDE4B, PDE4D, PDE6D, PDE9A, PDGFA, PDGFB, PDK1, PDK3, PDK4, PDLIM2, PDLIM3, PDLIM7, PDSS1, PDXP, PDZD2, PDZD7, PEMT, PFKFB4, PFKL, PFKP, PGF, PGGHG, PGLS, PGM1, PHC2, PHF13, PHF7, PHGDH, PHGR1, PHLDB2, PHOSPHO1, PHPT1, PHYHIPL, PI3, PIF1, PIGL, PIH1D1, PIK3CD, PIM1, PINK1, PIP4K2A, PIP4P2, PIP5K1B, PIP5KL1, PIR, PITPNM3, PKD1L2, PKIB, PLA2G4C, PLA2G4D, PLAAT4, PLAT, PLAUR, PLCB3, PLCE1, PLCG1, PLCL2, PLCXD1, PLD1, PLD6, PLEK2, PLEKHG4, PLEKHG5, PLEKHJ1, PLEKHO1, PLEKHS1, PLIN2, PLK1, PLK2, PLLP, PLOD1, PLPP1, PLPP3, PLSCR1, PLSCR2, PLSCR4, PLTP, PMF1-BGLAP, PMP22, PNMA1, PNO1, PNPT1, POF1B, POFUT4, POGLUT1, POLA2, POLD3, POLD4, POLE3, POLQ, POLR1A, POLR1B, POLR3B, POLR3C, POMGNT1, POMK, POMT1, PON3, POP1, POPDC1, POPDC3, POU2AF1, POU2AF3, POU3F2, PPCDC, PPDPF, PPFIA4, PPFIBP1, PPM1D, PPM1H, PPM1N, PPME1, PPP1R10, PPP1R14C, PPP1R15A, PPP1R18, PPP1R1A, PPP1R1B, PPP1R9A, PPP2R2C, PPP2R3B, PPP2R5B, PPP4R3A, PRADC1, PRAF2, PRAME, PRDM1, PRDM16, PRDX5, PREX1, PRF1, PRICKLE4, PRKAA2, PRKAB2, PRKACB, PRKAR1B, PRKAR2B, PRKCA, PRKCZ, PRKD3, PRMT3, PROCR, PROM2, PROSER2, PROX1, PRPF38A, PRPH, PRR11, PRR15, PRR15L, PRR22, PRR9, PRRT2, PRRX2, PRSS12, PRSS16, PRSS23, PRSS53, PRSS56, PRTFDC1, PRTN3, PRXL2A, PRXL2C, PSG11, PSG5, PSG9, PSKH1, PSMB9, PSMC3IP, PSMC4, PSME3, PSME4, PSTPIP2, PTAFR, PTGDS, PTGER4, PTGES, PTGR1, PTGS1, PTK6, PTMS, PTP4A1, PTP4A3, PTPDC1, PTPRE, PTPRG, PTPRH, PTPRK, PTPRN2, PURB, PVR, PXDC1, PXDN, PYGB, QTRT1, R3HDM2, R3HDM4, RAB24, RAB25, RAB27B, RAB30, RAB31, RAB37, RAB3IL1, RAB40B, RAB6B, RABAC1, RABEPK, RAC3, RAD18, RAD51, RAD51C, RAD54B, RAD54L, RADX, RAET1L, RAI1, RAP1GAP, RAP2B, RASD1, RASD2, RASGEF1C, RASGRF1, RASGRP2, RASL11B, RASSF4, RASSF6, RASSF8, RBBP6, RBBP8, RBCK1, RBKS, RBM14, RBM24, RBM47, RCAN1, RCC1, RDM1, REEP1, REEP6, RELL2, REP15, RERE, RET, REV3L, REXO5, RFC2, RFC3, RFC4, RFLNB, RFX2, RGCC, RGL1, RGMA, RGPD3, RGS10, RGS12, RGS2, RGS3, RGS5, RGS6, RGS9, RHBDL3, RHEBL1, RHOB, RHOBTB1, RHOBTB3, RHOF, RHPN1, RIBC2, RIGI, RIMKLA, RINL, RLBP1, RMI2, RNASE1, RNASE4, RNASEH2A, RND1, RNF122, RNF144A, RNF152, RNF166, RNF168, RNF182, RNF212, RNF43, RNF5, RNF6, ROBO2, ROBO3, ROGDI, RORA, RPA3, RPE65, RPL10A, RPL13A, RPL3, RPL36A-HNRNPH2, RPS27L, RPS4Y1, RPS6KA2, RPUSD3, RRAD, RRAS, RRM1, RRM2, RRM2B, RRP12, RRP15, RRP9, RRS1, RSAD2, RSPH3, RSRP1, RTN4R, RTN4RL1, RTTN, RUNDC3A, RUNX2, RUSC1, S100A10, S100A3, SAA1, SAA2, SAMD11, SAMD13, SANBR, SAP30, SARDH, SASS6, SBSN, SBSPON, SCARA3, SCD, SCFD2, SCG2, SCN1B, SCN2A, SCN5A, SCNN1A, SCPEP1, SCRN2, SCUBE1, SCX, SDC1, SDC3, SDC4, SDK1, SDR16C5, SEC61A1, SEC61A2, SELENBP1, SELENOW, SEMA3A, SEMA3C, SEMA4B, SEMA4G, SEMA6A, SEMA6C, SEMA7A, SENP7, SERGEF, SERINC4, SERPINA1, SERPINB5, SERPINB7, SERPINC1, SERPINE1, SERPINE2, SESN1, SF3A3, SFI1, SFN, SFPQ, SFXN2, SFXN3, SFXN4, SGCB, SGCE, SGPP2, SH3BP1, SH3GLB2, SHANK1, SHANK2, SHC2, SHCBP1, SHH, SHISA9, SHMT2, SIGLEC6, SIPA1, SIPA1L2, SIX2, SKA1, SKA3, SLC12A2, SLC16A1, SLC16A2, SLC16A8, SLC18B1, SLC1A1, SLC1A4, SLC20A2, SLC22A15, SLC22A31, SLC25A13, SLC25A20, SLC25A27, SLC25A4, SLC25A43, SLC26A7, SLC26A9, SLC27A2, SLC29A4, SLC2A1, SLC2A3, SLC30A1, SLC30A2, SLC30A3, SLC30A9, SLC35E2B, SLC35E4, SLC37A4, SLC39A11, SLC43A3, SLC44A2, SLC44A5, SLC4A3, SLC4A5, SLC4A7, SLC60A1, SLC60A2, SLC66A3, SLC6A17, SLC6A6, SLC7A2, SLC9A3, SLCO1B3, SLCO3A1, SLCO4A1, SLFN11, SLPI, SMAD7, SMAP2, SMC2, SMCO2, SMCO4, SMIM10L1, SMIM14, SMIM29, SMNDC1, SMOX, SMPD1, SMPDL3A, SMPDL3B, SNAI1, SNAI2, SNCA, SNRPA1, SNTA1, SNTB1, SOCS4, SOCS6, SOD2, SORBS2, SORCS2, SORD, SOX13, SOX4, SOX8, SPACDR, SPAG1, SPAG4, SPARC, SPATA13, SPATS2, SPCS1, SPDYA, SPHK1, SPNS2, SPON1, SPP1, SPRR2D, SPRY2, SPSB1, SPTSSB, SRPRB, SRPX, SRSF3, SRSF8, SRXN1, SSBP3, SSH3, ST3GAL2, ST6GALNAC2, STAMBPL1, STAP2, STARD4, STAT4, STC1, STC2, STEAP1, STEAP4, STK39, STMN3, STON2, STRIP2, STRIT1, STX11, STX1A, STX2, STYK1, SUGCT, SUN3, SUSD2, SUSD3, SUSD4, SUSD6, SYCE1L, SYNE3, SYNGR1, SYNGR3, SYNM, SYNPO, SYT1, SYT3, SYT8, TACSTD2, TAF1A, TAF3, TAF5, TAFA3, TAGLN, TAGLN3, TAS2R4, TASOR2, TBC1D16, TBC1D22A, TBC1D26, TBC1D3L, TBCK, TC2N, TCAF1, TCAIM, TCEA2, TCEA3, TCERG1, TCF19, TCF7L1, TCF7L2, TCIRG1, TCTA, TDG, TEKT4, TENT5B, TENT5C, TEP1, TESC, TET2, TEX19, TFAM, TFAP2C, TFB2M, TFCP2L1, TFPI, TFRC, TGFBR3, TGFBRAP1, TGS1, TH, THAP8, THBS1, THBS3, THRA, THSD4, TIA1, TIAM1, TIGAR, TIMM10B, TIMM50, TIMP2, TIMP3, TIPARP, TJP1, TK1, TKT, TLE2, TLE6, TLR3, TLR4, TM7SF3, TMC7, TMCC2, TMCC3, TMEM106C, TMEM120A, TMEM129, TMEM134, TMEM141, TMEM14A, TMEM158, TMEM163, TMEM176A, TMEM176B, TMEM178A, TMEM185B, TMEM191B, TMEM200A, TMEM200B, TMEM205, TMEM212, TMEM37, TMEM40, TMEM42, TMEM47, TMEM59L, TMEM61, TMEM65, TMEM74B, TMEM81, TMOD1, TMOD3, TMPPE, TMPRSS11E, TMSB15A, TMSB4X, TMSB4Y, TNFAIP1, TNFAIP2, TNFAIP3, TNFAIP8, TNFRSF10A, TNFRSF10D, TNFRSF11B, TNFRSF19, TNFRSF6B, TNFSF10, TNFSF9, TNIK, TNK1, TNNI2, TNNI3, TNXB, TOPBP1, TOR1A, TP53, TP53I3, TPM1, TPRKB, TRAPPC6A, TRAPPC9, TRIAP1, TRIM2, TRIM22, TRIM29, TRIM36, TRIM38, TRIM47, TRIM54, TRIM66, TRIML2, TRIOBP, TRPM4, TRPT1, TSACC, TSC22D3, TSEN15, TSPAN18, TSPAN2, TSPAN7, TSPO, TSPYL2, TST, TTC21A, TTC7B, TTC9, TTLL1, TTLL3, TTLL7, TTPA, TUBA1A, TUBA4A, TUBB2A, TUBB3, TUBB4A, TUBB8B, TUFT1, TWIST1, TWSG1, TXNRD1, TXNRD3, UBD, UBE2T, UBR7, UBXN8, UCK1, UCP2, UFC1, UFD1, UGT1A6, ULBP1, ULBP2, ULK2, UMPS, UNC13A, UNC5A, UPK1A, UPP1, UQCC5, UROS, USF3, USH1C, USH1G, USP1, USP18, USP46, USP9Y, UTP14A, UTP14C, UTP15, UTP20, UTP3, UTS2B, VAMP1, VAMP5, VAT1, VAV2, VEGFB, VGF, VILL, VKORC1, VMA21, VSIG1, VSIR, VSTM1, VTCN1, VWA2, VWA5A, VWA5B2, VWA7, VWA8, WARS1, WDR3, WDR53, WDR54, WDR62, WDR76, WDR77, WEE1, WFDC2, WHAMM, WLS, WNT11, WNT6, WNT7A, WNT9A, WWC3, XRCC2, XRCC4, XXYLT1, XYLT1, YAP1, YIF1A, YPEL3, ZAP70, ZBED2, ZBED6, ZBTB12, ZBTB20, ZBTB25, ZBTB38, ZC3HAV1, ZCCHC24, ZDHHC11, ZDHHC20, ZFAND2A, ZFYVE28, ZGRF1, ZHX2, ZMAT3, ZMPSTE24, ZMYM3, ZMYND11, ZNF107, ZNF117, ZNF133, ZNF185, ZNF195, ZNF202, ZNF22, ZNF239, ZNF268, ZNF276, ZNF280D, ZNF33B, ZNF34, ZNF367, ZNF37A, ZNF395, ZNF430, ZNF44, ZNF440, ZNF441, ZNF467, ZNF469, ZNF488, ZNF532, ZNF540, ZNF544, ZNF557, ZNF561, ZNF569, ZNF570, ZNF587B, ZNF607, ZNF629, ZNF649, ZNF655, ZNF66, ZNF675, ZNF684, ZNF695, ZNF700, ZNF703, ZNF704, ZNF75A, ZNF761, ZNF775, ZNF789, ZNF79, ZNF804A, ZNF888, ZNF92, ZNG1A, ZP3, ZWINT

Column: 12935_2024_3236_MOESM4_ESM.xlsx-supplementary_table_8-Unnamed_1
Genes (31): ANKRD37, CXCR4, DPYSL3, EGR3, EPHB6, FN1, FXYD6, GAD1, GDA, GNAL, HEG1, IGF2, IGFBP3, IMPA2, KALRN, KRT17, KRT5, LAMA3, LFNG, LOXL2, MYT1, NDRG1, NGFR, PDGFA, POLQ, PRSS23, RASSF6, RNASE1, SYNE3, TNNI2, ZNF185
